Gene lists read by software from the paper's tables and supplementary files (Rummagene). Names were converted to human gene symbols, whatever the organism studied; row order is not kept.

Genes (7): PDK1, WDR5B, ALDOC, FAM162A, VEGFA, BNIP3, DDIT4
Column: 1471-2164-10-474.nxml--Gene_Name
Caption: great heterogeneity. The hypoxia signatures present in the literature show different sizes and composition [**4**]  Hypoxia gene signatures overlappingDDIT4PDK1WDR5BAK3L1E2IG5ALDOCVEGFBNIP3

Paper: PMC2768750
